Paper: PMC10702497
Gene lists read by software from the paper's tables and supplementary files (Rummagene). Names were converted to human gene symbols, whatever the organism studied; row order is not kept.

Column: fimmu-14-1241199.nxml--A
Caption: in the model corrected for age, sex and sample handling ( Figure 1D ; **Table 6**)  Protein levels associated with CIDP compared to HCBetaProteins in CSFMMP3THBDIL2RACR2CD1CProteins in plasmaCD28MMP7KITCD274CD4ITGAM
Genes (17): CCL3 CD1C CD28 CD38 CD4 CD5 CR2 IL2RA IL3RA IL6 ITGAM MMP3 MMP7 NCAM1 NRP1 SELE THBD

Column: fimmu-14-1241199.nxml--Unnamed_0
Genes (11): CD1C CD274 CD28 CD4 CR2 IL2RA ITGAM KIT MMP3 MMP7 THBD
